Paper: PMC9048048
Source: Rummagene, which extracts columns of genes from supplementary tables. Genes are given as human symbols even where the study used another organism, and not in the table's order.

Column: Table_2.docx-0-Gene
Caption: Click here for additional data file
Genes (8): CAPG, GAB1, GRPEL1, HK2, PDPN, PLAC8L1, RASAL1, RCSD1

Column: fendo-13-846357.nxml--Gene_symbol
Caption: The detailed information on these genes is listed in **Table 2**  Detail information of selected common genes in three datasetsGSE117556COL1A1ST6GALNAC5CAPGLRRC15PDPNNEK6PTPN14LOXRBP5NRP2DSTMSL1GRPEL1RCSD1PLAC8L1PRC1RASAL1LARSSNHG7WDR12PI4K2BMMACHCHK2GAB1
Genes (23): CAPG, COL1A1, DST, GAB1, GRPEL1, HK2, LARS1, LOX, LRRC15, MMACHC, MSL1, NEK6, NRP2, PDPN, PI4K2B, PLAC8L1, PRC1, PTPN14, RASAL1, RBP5, RCSD1, ST6GALNAC5, WDR12
